Paper: PMC3166781
Gene lists read by software from the paper's tables and supplementary files (Rummagene). Names were converted to human gene symbols, whatever the organism studied; row order is not kept.

Column: ajmg0155-0943.nxml--Gene
Caption: or more of 226 (2006 revision: 140) different genes. The results are presented in **Table I**FGFR3COL2A1COL11A1COL11A2DTDSTPAPSS2CHST3CHST14PLC (HSPG2)AGC1FLNAFLNBSH3PXD2BTRPV4EVC1EVC2DYNC2H1IFT80NEK1COMPCOL9A2COL9A3MATN3COL9A1COL10A1RMRPPTHR1SBDSMMP13MMP9ACP5DYMSMARCAL1EIF2AK3DDR2SEDLNKX3-2SLC39A13TRIP11SLC35D1TRPS1TRPS1 and EXT1IHHIFT122WDR35ADAMTSL2NPR2GDF5BMPR1BSHOXGPC6ROR2SULF1 and SLCO5A1SOX9LIFRCUL7OBSL1TBCEPCNT2CANT1EBPARSENSDHLLBRPEX7DHPATAGPSDHCR24COL1A1FAM20CTCIRG1CLCN7OSTM1RANKL (TNFSF11)RANK (TNFRSF11A)PLEKHM1CA2LRP5IKBKG (NEMO)FERMT3 (KIND3)RASGRP2 (CalDAG-GEF1)CTSKLEMD3WTXANKHTGFbeta1TBXAS1HPGDGJA1OPGSOSTDLX3COL1A1, COL1A2COL1A1, COL1A2, CRTAP, LEPRE1, PPIBCOL1A1, COL1A2, CRTAP, LEPRE1, PPIB, FKBP10, SERPINH1COL1A1, COL1A2, CRTAP, FKBP10, SP7FKBP10PLOD2B4GALT7GORABPYCR1ATP6VOA2ALPLPHEXFGF23DMP1ENPP1ClCN5SLC34A3CASRIDAIDSHSSNAGLUHSGNATGNSGALNSGLBIARSBGUSBFUCAMANAMANBAGAGLB1NEU1SLC17A5PPGBSUMF1GNPTABGNPTGLMNAZMPSTE24MMP2TREM2TYROBPEXT1EXT2SH3BP2GNAS1TMEM16EPTPN11FGFR1ACVR1NF1NSD1NFIXFBN1FBN2TGFBR1TGFBR2NPPCWISP3CIAS1IL1RNLPIN2GALNT3ANTXR2RUNX2ALX4MSX2FGFR2PORTWIST1RECQL4RAB23TCOF1POLR1DPOLR1CCXORF5ICKEFNB1ALX3ALX1DHODHHLXB9DLL3MESP2LFNGHES7GDF6COG1BMPERTBX4PITX1LMX1BBMP2NOGHOXD13PTHLHHDAC4PIGVMYCNHOXA13MGPCREBBPEP300TBX3NIPBLSeveralTHPOTBX5SALL4TBX15ESCO2LMBR1WNT3P63 (TP63)CDH3FBXW4WNT7ASHHGLI3FBLN1SALL1FGF10LRP4GREM1, FMN1FMN1FAM58AMKS1TMEM67CEP290RPGRIP1LCC2D2AFGF9HOXA11
Genes (202): CHST14 SLC17A5 LRP4 PCNT ACP5 RUNX2 NEU1 ENPP1 PTH1R TRPS1 PLEKHM1 NAGLU TRPV4 CCNQ COMP LIFR DDR2 MNX1 MAN2C1 BMPER SLC26A2 GALNS COG1 FBXW4 HOXA11 FGFR2 TBCE TBX3 ZMPSTE24 ESCO2 SH3PXD2B COL2A1 TCOF1 CTSA ALX4 GDF5 IFT122 POLR1D POR GPC6 NLRP3 FGF23 LFNG EBP SUMF1 EXT1 CASR THPO EXT2 HDAC4 TMEM67 WNT7A HPGD CC2D2A MATN3 MKS1 SLC35D1 GLB1 MMP13 EVC2 CREBBP COL1A1 NIPBL TWIST1 GNAS LBR DMP1 AGPS TBXAS1 NEK1 SMARCAL1 TBX4 TBX15 FAM20C LMX1B ANKH EIF2AK3 COL9A3 FBN2 FGFR1 WDR35 HOXA13 RAB23 TCIRG1 PAPSS2 FUCA1 COL11A1 ROR2 DYM MSX2 OBSL1 OSTM1 PTHLH NKX3-2 SALL4 MAN2B1 GORAB GLI3 SLC39A13 NSD1 FGF9 EP300 MMP2 ADAMTSL2 ARSL NPPC HOXD13 GNS GALNT3 SALL1 PYCR1 DHCR24 FLNA EFNB1 IDS SH3BP2 POLR1C DLX3 RPGRIP1L AMER1 BMPR1B DLL3 TNFRSF11B TGFBR1 DYNC2H1 NFIX CEP290 ARSB GUSB TYROBP CA2 MMP9 IFT80 ALX1 AGA COL11A2 PITX1 ANO5 GDF6 LEMD3 ALPL GNPTG HES7 ANTXR2 ALX3 IL1RN FKBP10 CILK1 SLC34A3 CLCN7 RECQL4 SHOX SOX9 MYCN TRIP11 B4GALT7 CANT1 FLNB GNPTAB CDH3 NPR2 FBLN1 LRP5 ACVR1 TREM2 CUL7 SBDS TRAPPC2 MGP PIGV MESP2 SOST CCN6 COL9A2 NOG TGFBR2 LMNA LMBR1 COL9A1 EVC FMN1 IDUA WNT3 IHH NF1 DHODH PLOD2 PHEX PEX7 FGF10 GJA1 CHST3 SHH BMP2 COL10A1 LPIN2 FBN1 FGFR3 CTSK NSDHL PTPN11 TBX5
